Paper: PMC3787996
Gene lists read by software from the paper's tables and supplementary files (Rummagene). Names were converted to human gene symbols, whatever the organism studied; row order is not kept.

Column: v1.xml-Table_2-Gene; v1.xml-Table_3-Gene
Genes (49): ABCA1, AFTPH, ANAPC5, ANAPC7, ATM, CDC25A, CHEK2, CHRNG, DNAH1, EPHB2, F13A1, FANCI, FARP1, FOXO3, GABRR3, GOLM1, GRIA3, GRIK2, GRM1, HERC1, HIF1A, IL1A, LTF, MAPK8IP3, MLH3, MNAT1, NF1, OPRK1, OPRM1, PCDH10, PCDH11X, PCDH12, PCDH15, PLCD4, PMS2, POLD1, POLE, POLI, PPIL2, RAD23A, RAD52, RELN, SENP6, SHC1, SIRT2, THBS1, UBE3C, USP24, ZMIZ1
